Paper: PMC11481099
Gene lists read by software from the paper's tables and supplementary files (Rummagene). Names were converted to human gene symbols, whatever the organism studied; row order is not kept.

Column: Supplementary_Data2.pdf-0-Gene_symbol
Genes (13): FMR1 XIAP ZNF670 NXPH1 IGIP HNRNPU TRIM14 SLC6A5 CALD1 ASPH SRPK2 SRSF11 HLCS
